Gene lists read by software from the paper's tables and supplementary files (Rummagene). Names were converted to human gene symbols, whatever the organism studied; row order is not kept.

Genes (1171): NOL6, LYAR, BIK, GADD45G, CTNS, UBE2G2, PDS5A, UBAP2, IPPK, LPP, MRPS26, TRIOBP, DNAJC13, RASA3, NEK10, NSD3, SERINC5, NIPA1, ATRAID, LRRC69, VKORC1, KLHL36, MLKL, TOP1MT, HMBS, CD63, ROBO3, VWA1, GLT8D2, PPP1R14A, CFDP1, STMN1, CFAP36, POLR3K, HUS1, DUS1L, COL1A1, UBQLN1, GID8, TMEM147, ATG3, APBA2, NME4, SYTL1, EBPL, MBD1, MAP2, SUN3, FNDC4, FTH1, SDHAF1, OTUD1, DSTN, TMEM215, CNST, ABCG5, GPR108, CD320, SLIRP, SNX33, PHF11, ANKRD65, TMEM219, ADAMTSL5, CAVIN2, FOXF1, ZNF593, CEACAM19, SVBP, MOGAT3, STOML2, ARGFX, NEURL1B, BMX, ZNF335, ZSWIM8, MRPL18, NDUFS2, THEMIS, STON1, VEZF1, CRB3, EZR, TFB1M, BNIP3L, TRAP1, HS3ST5, C9orf50, ARHGEF15, SF3B3, IRF2BPL, PTPRA, RIT1, PRMT5, FLI1, SEC13, MARK3, DHRS7B, WDR11, NOL11, CCND1, GTF2H3, PGAM1, DECR1, PNPO, MRPL38, CMTM4, TNFRSF1A, BCL10, MARCKS, SRM, NPIPB6, PMPCA, DDX31, FUOM, PDSS2, CEP44, CDC42EP1, BCAR1, RGMB, ATP13A2, LARP1, TEN1, EPPK1, GRIN1, TNFRSF25, LCLAT1, PIK3CA, RAB34, TRMT61A, SLC39A7, BYSL, SARM1, PSMA1, MCUB, QSOX2, SDHD, PTMS, TTLL12, TRMT112, KHSRP, DUSP5, OXT, MYO1G, PLPP5, HNRNPF, DCTPP1, MSRB2, PITPNM3, DDHD1, QRICH2, BICD1, NRBP2, RBBP8, APOL4, TMC6, NPIPB11, ZBTB8B, UCK2, EPB41L1, PIK3CD, MMP15, HHLA2, GTPBP4, FLVCR2, CUEDC2, CNTN6, PGAM2, PLEKHB2, MRTO4, LYRM9, ASB6, SURF2, DHX35, HSPB1, FAM13C, YTHDF1, THRA, SNX17, TMEM68, UBE2R2, U2AF1L4, VAMP5, AKNAD1, N4BP2, MYL9, NOSTRIN, OSGEP, RHPN1, SHKBP1, ITGA6, SEC11C, KIAA1614, HMGN4, GJB4, RPUSD4, NMNAT2, EIF4A2, COX6A1, HPSE, OR52K1, SPTB, SLC17A8, ANAPC10, PLEKHG2, RAMP3, ATP5MJ, HOOK3, NDUFV3, DENND5A, EIPR1, SLC25A22, NECTIN4, BCL3, ERAL1, MATN2, STAR, TFRC, ENPP3, DAGLB, MAPK3, KLHDC2, B9D1, LPIN1, WDR97, LTV1, HSP90B1, PTDSS2, ZDBF2, IFITM2, ANK2, MYL12B, FADS1, UBXN8, LLPH, URI1, ORAI1, HIP1, DLL3, SFXN4, ARHGEF35, AEN, ZNF48, CCDC86, TTLL1, ST6GAL1, TYW1, IL18, CDCP1, PPP4C, DPY19L1, PARP1, CD83, SESN3, COG7, GAK, RPS21, GDPD2, SCUBE2, LCOR, NPC2, ZNF318, ATP6V0B, TIMM8B, A4GALT, KTI12, FAM124A, TMEM223, TPST2, KCNE5, DDX55, ERVH48-1, MMP23B, TEAD1, CDC25A, FDPS, ENTPD6, ABT1, RPL4, SEPHS2, DRG1, SLX9, KIF5A, FERMT1, RFTN1, UBE2O, CCZ1, DPH2, PA2G4, HYAL1, ITGB5, CACNA2D2, SAE1, PPM1E, POFUT4, PLEKHA6, SHISA5, ENSA, UGT8, LGALSL, SDHAF3, SCRIB, TNNT1, GJB3, ATG4D, CTC1, SLC25A15, DCPH1, CHCHD4, TBCD, PUM3, MNMIP1, ARHGEF2, METTL9, DLAT, PLLP, ARFGEF2, CENATAC, ACOX1, AIRIM, ARRDC1, TRNP1, ZMAT3, NR1H4, NIP7, NADK, MYL6B, MTFMT, WIPF3, TMEM191C, MYO1B, CDK2, ZFP64, ALDH1L2, KBTBD6, PRND, SNX4, UBIAD1, ARC, RRAGD, NR2C2AP, PLCD1, ZFP36L2, UQCRC1, BTLA, UQCC3, CCDC51, CYC1, FGFRL1, TRPM1, SRP54, VCP, CHST13, SYNGR2, SLC37A3, MARCHF9, KDELR2, WDR73, PELI3, PHF7, ATP10D, STMN2, MYL12A, ERC1, BLVRB, BZW2, ITGB2, DUS3L, CTSK, FBP1, FEM1A, SPTBN1, FBN2, KRT18, HSPA12B, DYNC1LI2, VEGFB, REEP2, PHRF1, SLC25A33, GRPEL1, ECM1, RPS16, ADCK2, SP140L, ST8SIA4, WDR62, MIEF1, CORO7, TSLIG1, TRAF4, FEZ2, CLPP, TMEM64, NLK, MKRN1, PITPNB, SERPINB9, KLHDC4, PDZRN3, MACF1, IRS1, CCL28, ABCD3, GATA2, SMIM1, WIPF2, PLAU, CERS6, ATP13A1, IL12B, CFAP46, EIF3K, PRAP1, SMAD6, DR1, FLNB, STX18, ESAM, RELL1, ARMC6, AKAP12, CD52, HGSNAT, CLOCK, OLFML3, UPP1, EML3, TOMM40L, MEIS2, OTOA, TSACC, CDK2AP1, SEC61A2, STX4, LTAP1, GNGT2, AAMP, MPHOSPH9, NPIPB5, GAR1, FNDC3A, TNFSF9, ZFP90, RBFOX2, AASDHPPT, KIF9, MRM2, RBM4B, ITPR3, TOMM6, MYC, TMEM80, HLA-C, AHCY, THAP4, SURF6, SFI1, PHGR1, SPSB1, CEP19, TMED8, ARHGAP21, MRPS12, KLF3, GPSM1, CIRBP, GRINA, APBA1, RCOR1, FRAT2, NOP10, MCL1, PRPF19, PRPF38A, ARHGAP45, ZNF200, HIGD1A, COL17A1, LEPROT, SSB, HNRNPDL, MANSC1, GGA2, HPGD, NINJ1, ATP5MC1, NANOS1, BBC3, TTYH1, ANO4, KLF16, TRIM60, MRPL21, IFT56, RAB15, TPO, ARHGAP27, STARD10, APLNR, RNH1, C19orf33, SMARCAL1, NXT2, ADA, JAG1, SNAPC3, FAM120AOS, DAZAP2, TMEM150C, NKG7, RHOU, IRF2, ZNF608, B4GALT4, GRK6, SERPINB1, TRIAP1, CD74, ZNF146, ITGAV, CDK5RAP3, PDE5A, KLF4, ATP8B2, CLEC2L, HTR7, CIAPIN1, SNRPD3, FA2H, FYTTD1, CHST3, SLMAP, NDUFAB1, TIMM50, PIK3AP1, MCRIP2, NFATC2IP, PON2, ATP5PF, VLDLR, ELFN1, CHP1, ADGRA2, GSE1, RNASEH2B, MRPS23, MTIF3, ADCK1, C7orf57, COX6B1, AHSA1, NPDC1, ZNF28, EEF2, LPCAT3, GCSH, SLC2A11, TATDN2, CD109, TMEM240, TM9SF3, PPP3CB, MPV17, BTG2, TMEM54, AIMP1, DESI1, CAPRIN2, PSMA6, PDP2, IL6R, FOLR1, QTRT2, COPS8, SHPK, TUBA1A, PRB1, ZNRF1, TRIM45, HECTD3, METRN, GEMIN7, LAMA5, SLC5A6, NIT2, DDX21, PXDN, PARVB, NIT1, OPRL1, CFAP53, LMAN2, BLTP2, USP39, PRPSAP1, LMF1, PARP4, AMD1, CREBL2, POLD1, FBXW7, TMEM160, C13orf42, CMKLR2, GRHL1, NPPC, NIPA2, SNX6, MMP19, CNBP, RPL39L, OXA1L, LPCAT4, TXNDC17, POLM, MRPL57, ATG4B, TUBB4A, UTF1, ATP12A, PRDX1, SOSTDC1, TRIM56, PAQR8, PSMB5, FNTA, AKIRIN1, RPS26, PPTC7, FAM20B, CCDC92, PCMTD2, FGD4, GFUS, ALKBH7, UMPS, TMEM135, HTRA1, COPZ2, C1GALT1C1L, FIS1, ANKRD12, SYNPO2, SPSB2, CTF1, ESRRA, HYOU1, CNIH4, YDJC, SH3GLB2, INAFM1, DUSP16, NPAS1, PDE4A, CYB5R3, CPT1A, GPBAR1, EARS2, TRPV1, SCAP, ELMOD1, SMIM22, TOX, ZNF600, RFK, PEX5L, CXCR1, TMCC1, SHB, FBRSL1, SPTSSA, RNF103, ST6GALNAC1, LRTOMT, ZSWIM7, PRDX3, PUF60, NINJ2, PRSS12, RBM8A, ACOT11, LEMD2, MAP4, DUSP22, RCBTB1, SIM2, AGR2, LAPTM4B, CHST2, TINCR, RRP12, PABPC1L, YIF1B, NAA25, CGAS, TGS1, SLC12A6, GAL, EFS, DNAJA3, TAF13, CDK10, LAMC2, NXPE3, IFITM3, RNF181, MUC4, NLRC5, FASTKD4, CELSR2, ZMYND19, BMAL2, RNF212, SLC2A6, PFAS, DAP3, NCBP2, LIN54, RAB8B, C1orf52, UNC5C, GSDMC, TNRC6C, TMEM35B, DISP2, PRKAR2B, MDK, TBC1D14, KLHL18, CALU, PPFIA4, SEMA6A, FGD3, SLC6A6, EIF5AL1, FTL, ENPP1, UBN1, RBM25, ABI3, CTPS1, GOLGA8A, NFKB2, PAM16, AVP, MET, GPR180, DNAJC11, PEX5, ANO7, SRRD, TSPAN15, ZBTB32, RMDN3, LAIR1, RAPGEF6, CLIP3, VENTX, CDC42EP3, PRELID3B, WARS1, COTL1, DGCR6, CAPN8, ATAD3C, CUEDC1, METTL16, C4orf51, RAB26, APOBEC3H, ZNF326, MYO5B, DUSP10, EIF3B, PSMG3, LAMP2, CRYBA4, NUP93, MTMR10, AK4, GVQW3, PIR, IL19, PKP4, CLUH, NDUFB2, UTRN, SLC25A13, SLC47A1, GTF2A2, TIAM1, TNK2, HSD11B1L, ZMAT5, SMIM5, SNRK, PAXX, PYGB, CDC123, MRPS25, POM121, RNF182, ANKRD33B, HIGD2A, NOLC1, NCF2, AQP3, POU5F1, POLR3E, SLC16A9, LIN7C, PLAC8, SETBP1, CSKMT, BAK1, CD200, MSANTD2, BOLA2, SLC25A19, GNPNAT1, TMEM220, ANAPC11, PPP2R3C, TRAPPC8, ALKBH1, RNF145, MEX3D, PIM3, PISD, NUPR1, PGAM5, RAP1GAP2, SLC25A35, GOLGA8B, TMEM119, MFAP2, GLG1, PRMT2IP, PRB2, HAND1, NUP50, ABCC10, DDX10, CFAP20, SPTLC2, DCTN5, BLOC1S1, MYH15, PBX4, UNC13D, ZBTB1, LAMTOR2, P2RX5, ATP2C1, TMEM258, PM20D2, COX5A, NUDT16L1, NPTXR, CCDC9, GLYR1, GRSF1, NNT, ZNF688, SLC44A3, GFOD2, ROGDI, F11R, RIOK1, PCMTD1, SECTM1, CELF4, NOP16, GPAT3, PITPNC1, CSPP1, EXOSC6, DPP7, NOL9, ARL3, TENT5B, MAP1LC3A, GOLPH3L, OGFOD1, PLEKHG3, EXOSC4, ORAI2, ITGB4, DDT, GYS1, RASSF3, HHAT, TPD52L1, CUTA, GPR137, EFTUD2, DTNBP1, PTPRU, NR1D1, LRP6, GCNT3, TOR1B, SCPEP1, TMEM191B, CFAP57, SLX1A, ZCCHC4, EIF3C, MTX2, YPEL2, HDDC2, MRPL20, BFAR, NCEH1, KNG1, CD177, HS3ST1, BCL9L, LAD1, FASTKD1, PNPLA1, SARS2, LGALS12, RIPK1, NPLOC4, VAV2, CCER2, UQCC5, ANXA4, ADAM23, SLC4A7, SH2D3A, TXNDC12, MT3, FN3K, RPL36, FLNA, ACTR1A, PPP1CB, CCSER2, P2RX4, SLC12A2, CDHR1, MLST8, KDELR3, ST7, CD70, GCH1, CCDC163, SEC24B, ZNF174, RTP1, INPP5D, ENTR1, WRNIP1, GCM1, LCN6, PKP3, METTL23, PI4K2B, OGFRL1, RPL26, PLAUR, STX1B, DNAJC22, PPARGC1B, GMIP, MEOX2, POLR2I, TLCD1, PTMA, YRDC, HACD2, TENT4B, KARS1, TOMM40, CHST12, MIPOL1, CALB1, IMPDH1, HOMER3, STK32B, RMND5A, DNAJB5, PLSCR3, SERTAD4, POLR3GL, VPS4A, CRYBB1, TUFM, FBXO17, AMFR, SRD5A3, IMP3, ZNF598, GPX2, PHYHD1, BCAP31, ACSL3, SPOUT1, RNF138, TRIM9, BCO2, PLEKHG1, BTNL9, DEDD, EIF4EBP1, ABL2, TOR3A, GTF3C2, SLC35A4, NPSR1, PVR, KLF13, SV2A, WDR74, GATAD2A, NBN, RILPL1, PPP2CB, CORO1A, LRFN3, PI16, KRTCAP3, HPDL, PRR15, JOSD2, EMC6, RITA1, STXBP5, FOXRED1, ZNF589, PIGO, TMEM238, CD48, KCTD11, ACTR3B, CHID1, LRCH3, UBAP2L, ARHGAP18, TRIM61, POLDIP3, RAD54L2, MORN4, SCARA5, SYT11, RECQL5, DTD2, KXD1, PEX2, TDG, KIRREL2, PDIA2, GALK1, PSMD3, MBD6, PELI1, PNMT, KLRG2, TNNI3, NUDT17, TMEM141, RNF8, NAV1, MRPS7, BACH1, PYGL, ASH2L, UFC1, NCBP3, C5orf34, CABIN1, P3H3, VPS54, OIP5, KIAA1217, MXRA7, RABGAP1, SSR2, SAMTOR, DEGS2, NDUFAF8, EPS8L2, TEAD3, HLA-B, KRT8, SLC7A4, BLVRA, RPUSD1, FKBP14, NRROS, ETV4, BAX, SPIRE2, GCNT1, TUSC2, SGF29, PPP1R2, LONP1, NT5C, MLN, KITLG, TMX1, OTUD6B, RRP1B, THEM6, SUSD2, TCEA2, HMCES, TAF1C, RNF217, AP1G2, PHB2, MRPL12, LIM2, HIC2, SESN1, STK39, PTPRS, PLD3, RNF125, RRAD, NUBP2, KHDC4, ACTB, STK10, PPIF, ARHGAP35, MAP4K3, ZDHHC22, PUS1, RRP1, PGM2, GSR, IDUA, WDFY4, CST2, SH3RF1, CCDC167, ZNF706, LRRC27, UFSP2, PNMA2, MCUR1, TPCN2, TXNRD3, NIPSNAP3A, EEF1B2, AP3B1, RAD9A, ABHD12, CAND2, LURAP1, IL34, SLC35A5, RFWD3, MSTO1, SFXN2, RAB11FIP3, TMA7, IPO5, CDC42SE1, MYL11, TMEM107, PCDH9, KLF15, LPCAT1, FOXP4, ATP1B1
Column: media-4.xlsx-COC-L1_genes-gene

Genes (55): CAVIN2, GOLGA8A, MBD1, UNC5C, DTNA, GOLGA8B, ST8SIA4, ATP10D, BRINP2, TOX, MEOX2, SLITRK1, PYGL, LAMC2, JPH1, ASXL3, TPD52L1, PCDH9, LRRC69, CERS6, HSPB3, AGR2, LANCL1, DOK6, SHROOM4, LPCAT4, COL19A1, TMX1, FTO, CD24, CPS1, EPHA7, MYO5B, LUZP2, NOL11, MYB, HS3ST1, PPFIA2, PCDH10, TMC1, RIMS1, MAP4K3, SLC16A9, KCNK2, HS3ST5, SNRK, CRISPLD1, KCNJ2, MEIS2, LGALSL, LANCL3, TRIM9, MLF1, PDZRN3, TENM2
Column: media-4.xlsx-COC-L2_genes-gene

Genes (184): PIK3AP1, DCPH1, MARCHF8, PAK5, CD83, TFAP2C, CERS6, KLHL18, TMEM178A, CRB3, NPSR1, CD24, KDM1A, OVGP1, ZNF680, PTCD1, PROM1, SOSTDC1, MERTK, PDK1, ARG1, CUTA, GPT2, BTLA, HHAT, CHST2, ZNF430, STOML2, AGL, CEACAM1, GTPBP8, JPH1, NANOG, PEX5, SLC25A38, RCHY1, SEC23B, CTH, SPIN1, PYGB, FAM124A, FBP1, ORAI1, TRIB2, MEOX2, ANKRD45, CNIH4, HK2, F11R, MIF, SCARA5, SPTLC2, RNF125, STBD1, RTP1, KNG1, TUBB4A, ATP7B, ALDH1A2, RHOU, LGALSL, SLC22A2, TOX, CTNNA3, C2orf80, PDZRN3, DCTN5, SLC16A9, ALOX5, NEK3, CAVIN2, CHI3L2, TRAPPC8, RRAGD, ZNF138, ZNF273, STK39, TMCC1, FBXO28, MFAP3L, SLC47A1, RMND1, SFN, REEP6, HERC5, RMP64, GNAO1, PLCD1, SHROOM4, SMPD3, CALB1, CETN3, ABL2, SOD1, TSPAN18, TNFSF9, DAPK2, MYCT1, BAK1, MDM2, MKRN1, PRAP1, LRP6, PRLR, SLC25A16, YPEL2, CD177, NCEH1, CA2, REEP1, ZBTB10, SERINC5, TSPAN13, KANSL2, CD70, ST6GAL1, TBC1D23, RNASE1, HPGD, HRH2, NDUFAB1, COL17A1, TEAD4, STK31, MLN, CD36, GDF3, COBLL1, ANK2, EARS2, EEIG2, GXYLT1, RYR2, HLA-DQB1, KHSRP, ABHD12B, CIMAP3, EIPR1, SESN1, CNTN6, VSIG10, WDR11, TRIM60, GCNT1, TIAM1, FER, CDV3, FBN2, KIF9, SEMA6A, KIAA1217, GCNT3, SELENOH, NUDT15, SENP2, FAM120AOS, GCM1, WIPF3, TEC, OLFML3, SUSD2, TRIM61, FAM221A, PTGFRN, RELL1, B9D1, RBBP9, OTUD1, FAM78B, WASL, CD48, ZFP90, VLDLR, DPPA3, CHCHD4, LIPE, HSD17B12, ZNF678, SH2D3A, VAV2, PCNP, AK4, TMEM215, GPAT3
Column: media-4.xlsx-COC-L3_genes-gene

Genes (1429): ENO3, FOXO3, CAPG, WNT3, NATD1, GPR108, SLC52A1, HNRNPF, NDUFAB1, CCNE1, FGD4, ATAD3B, CLEC7A, SLC25A29, SERINC5, WDFY1, TRIM49C, NNT, DYNLT1, MAML2, TNNT1, SEMA6A, ATN1, RB1, IPO9, CASP10, KLRG2, GGA2, CALML5, CDK18, RABL6, WDR11, ESCO1, PLA2G12A, ANKRD26, PRR13, TERT, ZNF571, RBM25, MSRB2, UFC1, NRBF2, GPR19, SCAMP1, CELSR2, COL26A1, CCDC85B, SCCPDH, CORO1A, HECTD1, ZCCHC8, LIM2, LRCH1, WDR62, FAM169A, RAB29, MSL1, RTL8A, MED31, REXO1, PYY, CENPB, POLD4, KHDC4, ACTR6, RAI1, SAP18, MIIP, SYT5, MRPL57, PLA2G10, PCIF1, GTF3C2, PLLP, LPAR2, BAMBI, GTPBP3, CTDSPL, CLEC4D, CUTC, TNFRSF8, RPUSD2, APOBEC3D, DFFA, MRPS12, SLC6A6, ADAD2, NUDT18, FAM120B, CEP41, CNIH4, CHEK2, AHCYL2, CHODL, LDLRAP1, TRAK1, GNPTAB, ACHE, GRB7, QNG1, CBR3, LRTOMT, SELENOV, ZNF578, PYDC1, XAB2, ITLN2, PPP1R9B, EFHD2, PCBP1, STUB1, RCBTB1, FBXO28, TIMM50, PITPNC1, RPL27, MERTK, SGF29, SLC44A3, RPL18, SMARCAD1, PKMYT1, MYSM1, ZNF678, SFT2D3, SPTBN1, NEK3, SELENBP1, ATF7, IRF2BP1, LIMK2, CFAP36, CFAP95, TMEM191B, NFE2L3, ZNF580, FAM117A, TTYH1, TRIP10, TMEM203, TCP11L1, SLC39A4, MTOR, SLC16A10, CDH24, SEC23B, DPEP3, FUT1, SLX1A, VAV2, CBR1, PRDX3, PUF60, ZNF197, DYNLL1, SEL1L, INPP5D, PKP3, PIM2, TSACC, KDM3B, PELI1, CD83, MYCL, CAVIN3, ZNF611, KLHL12, DTWD2, IGFLR1, CRYGD, FABP6, DTD1, RBPMS2, ZBTB8B, MAPKAPK5, HAT1, KIF9, NCEH1, NRBP2, SLC22A2, CD63, LPIN1, COMT, ERVH48-1, PEX5, AEN, PRKAG1, TASP1, ACADS, NES, C2CD5, ABCA7, CHCHD4, TSPAN4, ITGA3, SMIM22, NPIPB5, UBE2C, NPPB, PWWP2A, PARP4, PGAM1, HDHD3, ANKAR, EIF3C, TRERF1, NDUFV3, ACOT8, AGGF1, PITHD1, ACOXL, SMPD3, UCP2, POFUT4, SKA3, MPHOSPH9, LMNB1, SHPK, METTL23, ZYG11A, HTR7, SUSD2, KTN1, SSR2, SVOPL, PFKL, SEPHS2, LAD1, MKRN1, SLC25A16, PRDX1, NDUFAF3, SFN, ERVW-1, JAK1, RCHY1, CHCHD3, NIPAL1, CYP2S1, SLC39A6, B3GALT6, WDR45, SENP2, AP3B1, BICD1, NOS3, ARHGEF40, MAP4K1, TCEA1, FERMT2, CCNB1IP1, TPM2, ZNF589, HEY2, SLC5A5, NABP2, SMIM3, TNFSF9, CALU, PCMT1, ZAR1, NECTIN4, HID1, ATP6V1G2, USP28, UNC93A, KDM2B, ABL1, SSR1, KHDC3L, AEBP2, SFTPD, RTBDN, GRIN2D, TRIM3, POLR3E, KLF5, PNKP, OLFML3, PAXIP1, TMEM183A, RDX, ARHGAP42, ZCRB1, FBXO46, RAB6A, CD70, AXIN1, SLC7A6, NCBP2, CAAP1, MYH7B, STX4, ITGB2, TNFRSF21, LEMD2, MRPS23, SEC63, FASTK, ZNF878, FBXL20, WDR74, KLHDC8B, ZNF91, RNASE1, LTBR, SLC35B2, NEK1, TLL2, GGA3, FRMD4A, ZNF200, NCBP3, DNAJB6, IRX4, RAF1, FEZ2, C17orf107, JRKL, ARHGAP33, SIRT3, PRKCZ, RPL11, IER3, ERP29, CBS, ACER2, SUN3, RAB34, WDR47, COQ10A, ARL6IP4, CLN8, GCH1, PCSK9, ZSWIM7, CCDC82, SMIM10, WDSUB1, DAPK2, SNX1, CLPSL1, CD7, CXADR, RBM15, TUBB4A, TRIT1, TJP3, SPTSSA, TDRD5, FASTKD4, MIB2, ZNF562, RASGEF1A, SLC35B3, C1orf167, NPIPB15, CD151, HTT, B4GALT2, ERCC1, MLN, POPDC3, ZNF318, CFAP92, ECHS1, C2orf80, EFCAB10, FANCM, SLC35F2, PPIG, EIF3K, RBM38, ZNF107, AIPL1, DIPK1B, CRIP1, BCL2L12, GNB1L, RRBP1, ZNF358, TRAPPC1, DEDD, MRPL9, DHDH, TMEM154, RSRC2, GEMIN6, TICRR, TOR3A, FBP1, ZNRF3, ITM2C, ZNF263, EPCAM, HENMT1, QTGAL, ZNF213, SPINT2, TRIM64B, CPSF4, CRAT, TDRP, DACT1, BRCA1, CDT1, ZBTB1, DTL, ALOX5, FGD3, PSME4, B4GALT6, KDM7A, EXOC3, ORAI2, VSIG10, TTLL4, SNRPD2, WNK2, NANOG, SNAPIN, NECTIN2, KIF1C, CCDC51, OVOL2, UNC13D, ZNF614, SNAPC3, TMCO1, AIF1L, BDNF, TMEM64, GMIP, ZNF569, DPF1, PPARGC1B, MT1F, CRB3, SMG1, LGR4, PCDHGA12, MT1X, GRAMD1A, NSUN5, NRN1, RHOC, TNNI3, SDF4, REPIN1, MBOAT1, SDHAF3, WDHD1, NUDT4, ARID3B, TRIM60, AUNIP, ERBB3, TAF13, ADIPOR1, NUP155, TNK2, MPG, MRPS9, PSMB4, TMED10, NANOS1, DEGS1, TMEM141, EML2, AGPAT1, SUMO2, DAB1, KLF11, THEM4, NOCT, LYPLA1, CDC42BPA, SLC2A6, NPEPPS, TOR1AIP2, CATSPERG, NVL, FGFR3, ZNF296, DYNLT2B, MMP19, GNPAT, FCGBP, SPINT1, CRIPTO, PDSS2, CLEC14A, EIF4EBP1, SUCLA2, WDR53, ARL4D, MMP9, ELP2, IFT38, RYR1, NXNL2, RNF168, FNDC11, PHPT1, RASSF7, ARB2A, EVL, RNF19B, STOML2, RPL32, TMEM41B, CTCFL, NLRP7, FIBP, PITPNM2, SLC45A4, ARHGEF35, PEX11A, SLC6A8, MTMR9, LEFTY2, SWSAP1, OXCT2, RPS3, NCOA3, ATG10, FBRS, C22orf15, SCP2, IKBIP, SRSF7, VPS16, MRPS26, TRIM71, TBCD, CNNM4, MMP24, GXYLT2, MAP2K2, PROC, RAB3GAP1, RMND5B, FASTKD1, ZNF468, HAUS6, PYM1, HOMEZ, TGIF1, PRUNE2, METTL16, SPIN1, TESMIN, PPM1N, CNOT11, C1RL, DPPA3, NXPE3, OR2AT4, SPOP, BBC3, RAD54L2, ZNF600, PPP1R14A, ROGDI, MTHFD1, ZNF629, HP1BP3, TOMM40L, CEACAM1, TCHH, RBM47, LAMTOR2, LMNTD2, TRPM4, CLCF1, TIMELESS, VAT1, PTPRU, CRKL, ZNF727, POLRMT, DLL3, ART5, THOC6, C4orf51, ALPL, APH1B, YARS2, FHDC1, U2AF1, SPG21, BARD1, CPT1A, LEFTY1, ARG1, MXRA7, BRAT1, UQCC2, TOMM7, MSC, FOXRED1, ZNF655, LPCAT3, ITPR3, MORN2, ZMYND11, DENND1C, SLC25A38, EML6, F11R, SLC23A2, NAXD, FLNB, INPP5J, TAF7, MIF, FZD5, RBBP9, ADD1, MOGAT3, CREBL2, PNCK, FILIP1, PTCD1, TTLL1, OOEP, DDX43, PNP, BFAR, ANO9, TBL2, NRROS, JUN, APPL2, KMT5C, GSTP1, TEAD4, BLOC1S1, SEC62, THAP10, PARP1, SPIRE1, P4HTM, TM2D3, SLC60A2, GSTK1, RASD1, NDUFA12, NUP50, ZNF595, CHD1L, NUP160, GNB4, ORAI1, RPL22, FGD6, TRIM61, C18orf21, RBBP6, DEGS2, SLC35A5, YY1AP1, CUEDC2, PTPN2, NDOR1, HAUS1, RCOR1, ARHGAP21, ZNF568, PTGES3L, PEMT, WDR97, HROB, SLC47A1, TARS3, ST6GAL1, AFG2A, ZNF232, RTL8B, GAL, RAMAC, MAT2A, CCDC169, ST8SIA6, COL17A1, GNG12, MFAP3L, ZNF408, SHISA3, ZNF138, B4GALT4, HPGD, SARS2, VPS26A, ZNF492, SNF8, EPS8L1, RMND1, MARCHF8, ZNF574, RGL3, ELF3, M6PR, EID2, NUP93, DNMT3L, SESN3, PRKCQ, SURF2, ZNF48, LAMA3, HOMER2, RAB15, LIPH, TCOF1, ANPEP, BMPR1A, PEX1, CA4, EZR, KLF8, PTH1R, LNP1, MUC4, DNPH1, SHD, CD2AP, DMWD, ITGAE, VENTX, DMRTB1, UNKL, EBPL, C19orf33, DAP3, GKAP1, MTIF2, CDC42SE1, CTSA, MNMIP1, ZKSCAN1, SPOUT1, B4GALNT3, GYG1, CDHR1, PDCD2L, F2R, OTOA, NCOA5, ARHGEF10, HLA-C, B4GALNT2, EIF3B, FBXO17, PRKAB2, FOXH1, BLOC1S2, PDE6G, MMP15, ESRP2, RMP64, SNW1, AGL, R3HCC1L, SEC11A, IL34, DNAJC11, SIKE1, CD48, H3-3B, FUCA1, KANSL2, TRPM2, PIGH, CYB5R3, CLDN7, UNC119, COPS6, SOHLH2, SUSD3, TBC1D2B, ATP12A, PRRT3, CFAP46, ATOX1, KLHDC10, ST6GALNAC1, CHST8, SYCP3, INAVA, FBXO45, PDK1, SYCE1, TBX1, MRPL11, TMBIM4, SLC12A7, DCAF4, POLR3K, TBKBP1, DUS2, RNF212B, APOBEC3F, UBAP2, SNX27, CCNP, NPHP1, IQGAP3, GATD1, CELF4, MT1G, TBC1D8, ZNF736, ITGB1BP2, GPX2, TMEM254, CHFR, LRRC3, RUFY2, STXBP2, KIAA1217, HLA-B, SPINK2, TADA3, PEX39, SLC52A3, PDHB, TJP2, GCM1, KGD4, HESX1, PBX4, EFHD1, XPNPEP1, NIT2, NLRP2, AXL, ZNF398, FYTTD1, TESK2, CYB561A3, ATG5, NME4, EIPR1, DUSP11, REST, XPO5, MEIS1, SMARCD3, WIPF3, PRAF2, SOCS4, RNF138, MACROH2A1, UGDH, NRN1L, IQCE, VAV1, SLC30A6, NUDT15, CLPP, CDC34, ADCK2, SMARCC2, BUD23, NODAL, VPS37C, CBX3, LRP4, GLDC, RBMXL1, CCDC66, ARX, DLL1, NBN, RASIP1, TBC1D22B, ZNF449, RRAGA, PGM2, TRAP1, B4GAT1, ZSCAN2, THRA, TMEM68, FAHD1, ZSWIM3, ATG3, APOBEC3H, GDF3, MRPL16, AP2B1, AFMID, RPS6KL1, RNF38, COX6A1, SEC61G, RHEBL1, MAP3K9, KREMEN2, JARID2, PPP2R3C, SIGIRR, JAG1, SLC37A4, RAD51AP1, BAK1, GTPBP8, DCAF12, ZNF90, ENOPH1, KCNN1, GCNT2, PTBP1, PTPN6, ZNF793, STIL, EXTL3, CDC25A, ZNF430, GOLPH3L, RFWD3, ARHGEF5, PSME1, TFAP2C, ZNF486, GNG10, ARFGEF1, CHST13, ARL10, SH2B2, IGSF11, RAPGEF1, CCDC120, SMYD3, ADAM18, N4BP3, ZIK1, SPRY4, KLF13, XPO1, TBX6, CDK2AP1, MRPL44, ANKRD13C, RAB43, MPV17L2, OS9, ALPG, CRYBG1, CHPF2, TRIM4, ZNF100, TRAPPC8, SLC25A11, JADE2, ZNF92, UNC13B, SESTD1, KLHL18, PEX14, PLSCR3, ATG9B, RRM2B, SCRIB, ARTN, RPL18A, MYBL2, TSPO, ALKBH7, ASXL2, UBQLN1, RPS3A, MED9, DDT, DYNC1H1, ZNF273, KCTD2, PRRC2A, RGS14, RNF125, HUS1, MARCKS, DLG3, MOV10, BTF3L4, TMEM41A, TMEM80, CFLAR, PRPH, RPS26, SLC29A2, RELL1, GPAA1, ZNF93, KHSRP, BEND4, FRAT2, RPL36, HINT2, GCNT1, ZNF335, PCOLCE, ALPP, BCL2L10, KHDC1L, FXYD3, RAD51, FIS1, BRAP, COX5A, MYCBP2, MEGF8, SLC37A1, IL23A, ACOT11, ESRP1, BTN3A2, TMEM216, SPTLC2, RPS15, ZNF502, ORMDL1, DPRX, AP2A1, ZNF682, CDHR5, SLC25A44, CEP76, CBLC, DIDO1, COG3, CBFA2T2, ENO2, DPPA2, USB1, MIDN, PDE8B, KMT2C, EIF4EBP2, KDELR2, YAE1, DYNC1I2, LYPD3, SLC25A41, ZNF205, KCNH2, SAP25, PTAR1, ZNF680, C2CD2, TCP1, SLC25A39, RMI2, SLIRP, PPP3CA, YPEL2, PPP1R1B, ZNF841, TMBIM1, MTHFD2, LYZ, DUSP16, TGS1, C3, CS, CENPA, BTBD6, AKAP1, ADCK1, ZSCAN10, TXNDC12, TSKS, CALM2, PTMS, PDLIM2, GRHL1, TMEM160, TONSL, SIX3, APOE, DCLK1, ANGEL1, PDZD2, DENR, PHKA1, TET1, STIM1, BTLA, PPTC7, TSPAN18, LPCAT1, AK4, TSLIG1, PUS1, CDON, RPL24, PACSIN3, TAF5, SPIB, TDRKH, ATP7B, ENSA, ZNF534, GNPNAT1, SERPINB9, RBM15B, KDM4C, POLQ, CCDC92, PHF5A, KAT7, ZNF738, NLRP12, PRAP1, TMEM63A, HGSNAT, NKG7, MARCHF6, PNLDC1, TAF6, PLD2, DPPA4, ZBTB32, INA, RNF41, HOOK2, CLEC2L, INO80D, DECR1, DCUN1D1, CNOT3, FUZ, MCCC1, PHYKPL, SLC37A3, EXOG, ALKBH1, RIMKLB, CCDC163, SMIM10L2A, SWI5, LSR, ALDH3A2, PRPSAP1, EFR3B, HIC2, RTF2, MPV17, PCNP, RASGRP4, MACF1, FAM209B, CENATAC, DGCR6, WSB2, NSMAF, GRK6, WASHC3, TENT5B, RNF167, OXT, NDUFV1, IDH1, UQCRH, PFDN5, CARD11, USP39, KANK3, GLUD1, RBFOX2, EVA1B, ACSS2, TTC28, OIP5, HORMAD1, GARRE1, IL17RC, ULK4, CNBP, TRIM49, GRM4, ANAPC1, FN3K, RAB8B, ASH2L, ECE1, FSD2, DPY30, TNRC6C, PTMA, UBE2R2, RUNDC3A, UTF1, RPL9, C7orf57, SMG5, ABHD13, NIT1, PTCH2, RAD9A, TBC1D14, ARL8A, UGP2, PLBD1, MARS2, TNNC2, FOXA3, TYRO3, HMGCL, ARIH2, MYL11, LYPLA2, CLCC1, ETV4, CIZ1, NEURL1, WASHC5, POLH, RPUSD3, ATP8B2, FXYD4, KNG1, CUL5, TMEM191C, ZNF695, GLS2, RNF44, NUDT8, NFATC2IP, SURF6, OTUD1, FNBP4, NPAS1, FKRP, TUBB2A, RPL19, SUN1, PRDM14, LRIG2, CIRBP, PDS5A, PRSS21, CUTA, TMEM215, ZNF615, SPSB2, CDH8, PDP2, NCOR1, POMC, FAM78B, ZFP57, KIF3A, REEP6, NUTF2, HPCAL4, ZNF394, PRODH, MRPL18, GID8, ARPIN, AOC2, FMO5, AAMP, RBM8A, TUBA1C, MTFR1, NUP214, CEP44, EPHB4, TBC1D23, RTL8C, SSB, SNX10, UBFD1, ACOT7, CLUH, KDM4A, ANKDD1B, TEC, LRRFIP2, VEZF1, CKAP4, TDRD9, FBXO36, TIGD7, ZNF98, LSM12, SH2D3A, EEIG2, TPST2, SF3B3, ZDHHC3, TRAM1L1, ARGFX, A4GALT, MRS2, F2RL1, TMPRSS4, SLC2A14, PALD1, MYL12B, IGFBP4, FAM20B, UPF1, ABCB8, ZNF28, DYSF, CALCOCO2, WDR33, TRIML2, ATP6V1C2, PGD, CACNA2D2, TMC7, ZNF721, ZBTB11, TGIF2, SYT2, HASPIN, KMT2B, AVP, MT1H, PPP2R1A, FAM221A, ZNF257, RBBP4, MICB, IL6R, ZNF585A, ANKRD45, L1TD1, CCDC12, SNX8, TFR2, TSPAN3, FER, XPO7, CYP2E1, TINCR, SLX9, APLP1, ZNF701, NAXE, DPPA5, MSTO1, ZNF888, FAM9C, KLC3, LNPK, DCPH1, CHRNE, YTHDF1, TRIM33, YIF1B, POLDIP3, CHST14, ITGAM, YIPF4, STMN1, KRTCAP3, FAM151A, BLVRA, NDUFS2, LIPE, ZSWIM8, DDR2, CWF19L1, ABCC10, RAP1GAP2, MED25, CHP1, NUP43, PCGF6, C5orf34, TMC4, KRIT1, HYOU1, CUL4A, SLC75A1, PEBP1, DPH2, RAB3D, CCNT1, ARFGEF2, FAM177A1, LCOR, DNAJC30, RPL26, EIF4A2, CCDC88A, CNGA1, NUDT2, APOC1, BCAT2, ARRB1, RAD54B, TACSTD2, ZNF587, TRAF4, KIRREL2, GAMT, GPHRB, PNRC2, AARS2, SEH1L, GPT2, RHOV, UPP1, RIPK1, FGF4, ABL2, ADRA2C, RRP12, COQ8A, RND2, ZNF34, NSF, DCTN2, PARN, SNX2, PSMC4, PLSCR4, PAIP2B, DCTPP1, GPBP1L1, SLC26A2, SIAH1
Column: media-4.xlsx-COC-L4_genes-gene

Genes (457): GABRQ, PRAMEF6, B4GALNT2, MTOR, RASGEF1A, BTLA, RPIA, SUCLG2, RBM25, DPPA5, BRWD3, UBE2D2, DPY30, ZYG11A, JARID2, HUS1, UHRF2, ZNF138, ZNF93, GCNT2, ZNF256, ZNF695, LIPE, SLC2A14, MPZL1, DMRTB1, SLC37A1, RND2, OOEP, ZNF567, UPF3B, ZNF682, FIBP, PIKFYVE, CHMP4C, KCNK9, DNMT3B, ENTREP1, AVL9, SYCE1, ZNF878, PITPNM2, PTPN12, FBXO45, GDF3, C1GALT1, ZNF721, PCSK5, ZNF625, C7orf57, NUDT15, ZNF205, SLC52A1, CNGA1, ZNF571, ZNF836, ZNF880, KDM4C, WDR13, DPPA2, IGSF11, PRAMEF18, PSME4, NRN1, FGF19, LCP1, LARP1B, NFXL1, NEK3, FAM3B, PLBD1, BCL9, FAM178B, TMEM68, ESCO1, GCM1, ZFP14, ACOT8, ZNF91, ZNF273, PRAMEF14, ZSWIM7, CRYGD, CLEC7A, ZNF586, PDPN, TPD52, TBC1D23, ZNF534, NCAPD3, TAF13, C9orf72, ZNF614, PSORS1C2, JAK1, ZAR1, GPRC5B, FAM9C, ZNF675, CYP2E1, ZNF728, DUSP26, REPIN1, ZNF587, NKAP, TTYH1, C2CD5, DPRX, KIAA1143, TSPAN3, UNC93A, ZNF486, ARFGEF1, ZNF569, KREMEN2, HAS1, TUBB4A, JRKL, OLAH, ITGAM, FAM90A1, ZNF398, OVOL2, ALOX5, DPPA4, TNNI3, VPS41, REST, TMC7, STING1, EFCAB10, GPX2, CABYR, SEMA6A, MERTK, B4GALT4, MMP15, XPO7, ZNF568, ERVW-1, PRKCQ, ANAPC1, BEND4, SLC35A5, SPIB, MUC4, DECR1, CTCFL, ATIC, KANSL2, ZNF600, DUSP5, NFE2L3, VSIG10, UNC50, ZNF263, C4orf51, TRIM60, ACTA1, TRIM49B, CIMAP3, INO80D, LRP4, ULK4, ZNF738, WDR47, CYP2S1, PEBP1, TRIM61, RTL8C, ZNF335, TNNT1, LMNB1, DNAAF11, CASP10, FXYD4, RBM15B, CENPA, MORN2, GPBP1L1, FAM209B, UBE2R2, TCL1B, NLRP12, NLRP2, RMP64, CA4, SAP18, ZNF136, TDRD5, ZNF736, SH2D3A, LRIG2, MAP4K1, PGM2, OVGP1, ZNF419, MTDH, SUCLA2, SOHLH2, ATP7B, DACT2, ZNF331, PDZD2, WDHD1, PRUNE2, NLRP7, ASH2L, SEC23B, NDUFA12, CCNA1, RNF38, RAB3GAP1, UGDH, ZNF10, ZNF729, SUN3, SETD3, ZNF680, DCLK1, SMIM10L2A, UBAP2, NCBP2, KHDC3L, PPP1R3B, ADA2, FBXO9, GPR27, FOXI3, ZNF566, TMEM170A, CLN8, FAM221A, RTL8A, TCL1A, ZNF841, EBPL, ZNF430, FBP1, ZNF585A, SNX10, CAMK2D, LRRC3, IPMK, CHEK2, ZNF528, ZNF676, APIP, PPP2R1A, CDH8, WDR89, PRPSAP1, RCBTB1, MYCN, DDX43, ZNF257, SVOPL, SLX1A, ZNF90, ZNF480, RAD51AP1, EPS8L1, FXYD3, ANKRD45, UPP1, RNF168, AHCYL2, RBBP9, CD48, GAD2, ATG3, WDR55, ENSA, PTGES3L, CCDC169, ZFAND1, KLRB1, GRB7, ZNF560, GPT2, F11R, RIMKLB, FGL1, LAPTM4B, NIPAL1, TACSTD2, LIMK2, MMP9, RAB6A, ZNF845, SUSD3, CRIP1, ZNF578, MBOAT1, PITPNC1, FGD4, ZNF701, ZNF552, NBN, ACOT9, SPTSSA, CCDC163, CLEC4D, UBAC2, CHFR, DND1, FGFBP1, RBM38, TFAP2C, CEACAM1, LEPROT, C2orf80, SYCP3, NUDT4, SHISA3, FAM78B, ZNF318, EIF4E3, QDPR, USP28, ZNF613, VAV1, ZSCAN10, SEC63, KCNK1, GLDC, DYSF, ZNF28, PNRC2, CSTPP1, TRIP10, NSMAF, SNX19, ATP6V1C2, TAF7, HMGB3, PPM1H, ZNF442, TJP2, BICD1, RAB15, ZNF461, ZNF615, C5orf34, ZNF358, PROSER1, SMARCAD1, GTPBP8, PDHX, ZNF492, ART5, N4BP3, SLCO4C1, SLC25A38, SPIN1, ZNF677, NANOG, MAEL, HSD17B6, FAM124B, SPINK2, WDR53, FGF4, PLSCR4, PRDM14, ZNF100, SHPK, PRSS21, ACER2, RTL8B, CEP44, DLL1, CUL5, ZNF649, AURKC, DLG3, PROM1, DACT1, TMEM144, FAAH2, DPPA3, TRIML2, GPHRB, SLC25A16, ZNF681, VAT1, AK4, ZFP42, ACAD11, ZSCAN18, ZNF793, ZNF727, TGS1, IFT38, ZNF98, LDOC1, NOCT, CHCHD4, DLL3, TNNC2, SYT5, ACTR2, TEC, NRROS, FABP6, SLC30A6, ZNF679, NIT2, TIAM1, GNB4, ZNF529, FUCA1, FZD5, ITGB1BP2, MARCHF8, RAD54L2, ZNF607, SENP2, TDRP, CRB3, TMEM41B, PIP4P2, PRAMEF20, CHST8, PRKAB2, HENMT1, PCIF1, CHODL, MKRN1, SULF2, CRIPTO, ARL6IP4, GKAP1, INA, CD2AP, GRAMD1A, MRS2, HORMAD1, FYTTD1, SNAPC3, CAAP1, PPIG, TRPM2, IDH1, FBXO3, TNFRSF21, BAMBI, MAP3K9, GRIA1, TMEM215, SERINC5, TET1, ANKDD1B, ZNF678, ZNF525, TIMM50, FHDC1
Column: media-4.xlsx-COC-L5_genes-gene

Paper: PMC10592962 (part 2 of 4)
